Paper: PMC5923232
Gene lists read by software from the paper's tables and supplementary files (Rummagene). Names were converted to human gene symbols, whatever the organism studied; row order is not kept.

Column: 41598_2018_24967_MOESM7_ESM.xls-Table_6a-Gene; 41598_2018_24967_MOESM6_ESM.xls-Table_5-Unnamed_1
Caption: Sanger sequencing across all affected individuals and found no discrepancies among them (Supplementary Table **6a**)  Supplementary_Table 6a
Genes (14): BAIAP3, BTN1A1, C1orf105, E2F6, EGFLAM, IFT22, IL33, KIF13A, MAPKBP1, PAN2, PTK7, RBBP5, SLC4A7, ZNF346

Column: 41598_2018_24967_MOESM3_ESM.xls-Table_3-SYMBOL
Caption: number of bases in different reading frames with altered protein sequences. Two of the 6**3**  Supplementary_Table 3
Genes (35): AK9, ANKRD26, CALHM1, CTC1, CTNS, DLC1, DMWD, DNAH7, EPB41L4A, FGFR4, FNDC11, HAVCR1, IFT70A, KRTAP4-1, MCPH1, MDN1, MUC16, MUC3A, NEK11, NOX5, ODF1, OR14I1, OR8S1, PLIN4, PRRT4, PRSS38, PSMD9, PTGFRN, SLC22A2, SLC45A1, SLC9C1, TMEM177, TNFRSF10C, TPSG1, ZNF419

Column: 41598_2018_24967_MOESM3_ESM.xls-Table_3-Gene
Caption: number of bases in different reading frames with altered protein sequences. Two of the 6**3**  Supplementary_Table 3
Genes (33): AK9, ANKRD26, CALHM1, CTC1, CTNS, DLC1, DMWD, DNAH7, EPB41L4A, FGFR4, FNDC11, HAVCR1, IFT70A, KRTAP4-1, MCPH1, MDN1, MUC16, MUC3A, NEK11, ODF1, OR14I1, PLIN4, PRRT4, PRSS38, PSMD9, PTGFRN, SLC22A2, SLC45A1, SLC9C1, TMEM177, TNFRSF10C, TPSG1, ZNF419

Column: 41598_2018_24967_MOESM1_ESM.xls-Table_1-Feature_type
Caption: A total number of 64 subjects including **1**  Supplementary_Table 1
Genes (382): ABLIM2, ACTN2, ADAM28, ADGRF3, ADGRV1, ADH4, AFG2A, AGBL3, AGRN, AKR1C8, ALKBH8, ALPL, ANK1, ANKMY1, ANKS1B, ANTXR2, AOAH, AP1G1, AQR, ARHGAP22, ARHGEF10L, ARMC3, ASPG, ASPM, ASTN1, ATG2B, ATP10B, ATP6V1H, BACE1, BLOC1S5, BOD1L1, BRD10, C1orf141, C2orf80, C3, C3orf85, C4orf33, C8orf74, CACNA1S, CACNA2D4, CAMSAP1, CAPN10, CAPN13, CAPN14, CARD8, CATSPERD, CCDC88C, CCDC9B, CCK, CCNP, CD164L2, CDC42BPA, CDC50B, CELA1, CELA3B, CENPC, CEP164, CFAP221, CFAP54, CFAP74, CFAP99, CHID1, CHORDC1, CNEP1R1, COG3, COL1A2, COL4A1, COMMD2, CPED1, CRACR2A, CRY2, CSMD2, CTC1, CTSA, CYP11B2, DCC, DCDC1, DCDC2C, DDX60L, DENND1A, DENND1B, DGKA, DHX37, DISC1, DNAH10, DNAH12, DNAH14, DNAH17, DNAI3, DNAJC7, DOCK9, DOK7, DPF3, EDA, EEIG1, EHMT1, EIF2AK4, EIF4B, EIF4G2, ELAPOR1, ELAVL4, ELK3, EMCN, EPB41L4A, ERI1, ERICH1, EXD2, EXOSC8, FAM135B, FAM170A, FAM20A, FAM3B, FAS, FBXL18, FEZ2, FGFR4, FHIP1B, FRY, FUT8, GABRR3, GAK, GALNTL6, GDPD3, GGTA1, GIGYF1, GLB1L3, GLYATL2, GOLGA3, GRIK4, GRIN1, GRIP2, GRK2, GRM3, GRXCR1, GSN, GSTM2, GTF2A1, GUCD1, HACD4, HAP1, HDDC2, HEG1, HGF, HIF3A, HMCN2, HMGN1, HS1BP3, HYOU1, IKBKB, INS, INS-IGF2, INTS1, INTS11, INTS8, IRAK3, ISL2, ISM2, ITGA5, ITPR3, KANK1, KCTD7, KIAA2012, KIF19, KLK13, KNCN, KNTC1, KRT13, KRT28, KRT74, LAMA3, LAMA5, LHCGR, LIMD1, LOC400499, LOXHD1, LRCH3, LRIG2, LRP1, LRP1B, LRPAP1, LRRC74A, LRSAM1, MALRD1, MAN1B1, MAP2K3, MAPK8IP2, MAST3, MBTD1, MDGA1, MED12L, MFAP3, MIDEAS, MMP26, MPHOSPH9, MRAS, MROH2A, MRPS35, MSH3, MTPAP, MUC16, MUC19, MUC3A, MYCBPAP, MYH7B, MYO10, MYO3B, MYSM1, NAAA, NAV2, NBPF3, NCKAP1, NDNF, NDUFAF5, NEDD9, NEMP2, NET1, NGDN, NGLY1, NGRN, NKAIN3, NMS, NOTCH1, NOTCH3, NPLOC4, NR3C2, NRCAM, NRXN1, NSD2, NT5C3B, NTNG1, OAS1, OGFOD1, OPA1, OPTN, OR4K3, PAFAH1B1, PALM2AKAP2, PAPLN, PARVG, PATE4, PATJ, PBLD, PCNT, PCTP, PDCD5, PDE10A, PDE1A, PDE4D, PDE6C, PDGFA, PDLIM3, PFAS, PFDN5, PIEZO1, PIH1D1, PIK3C2B, PIKFYVE, PIMREG, PINK1, PKD1L2, PKN2, PKP3, PLA2G4F, PLCB1, PLXDC2, PNLDC1, PNMA8A, PNPT1, POC1B, POLR2A, POU2F1, PPCDC, PPP4R3A, PRDM7, PRKD2, PRKG1, PRMT3, PRRT3, PSMG4, PTGER3, PTPRM, PVALEF, PXDN, PYM1, RABGAP1, RAD51B, RAD52, RANBP17, RAP1GAP2, RASGEF1B, RBM23, RBM33, RETSAT, RHOA, RIBC2, RIT1, RNF17, RNF212, RNF216, RPL37A, RPS6KA1, RSRC2, RWDD2B, RXRG, SCART1, SEC24D, SETDB2, SFI1, SGCG, SH3PXD2A, SHANK2, SHOC1, SKA3, SLC25A12, SLC27A5, SLC4A8, SLC4A9, SLC6A5, SLCO1B3, SLU7, SMIM12, SMIM8, SMYD3, SOHLH1, SORBS1, SOX5, SPRED1, SSBP3, SSH3, ST8SIA1, STX1B, SUMF1, SUPT6H, SVOP, SYN2, TENM2, TENM3, TFDP2, TH, THG1L, THOC1, TMEM114, TMEM176A, TMEM33, TMEM94, TNNI1, TNNI2, TPCN2, TRDMT1, TRIM51, TRIM9, TRIOBP, TRPM6, TTC21A, TTC6, TTLL6, TTYH2, TUBGCP2, ULBP3, ULK4, UMAD1, UMODL1, UNC80, USP20, USP47, VAV3, VEZT, VN1R5, VPS41, VPS8, VWA3B, WASHC4, WWOX, ZAN, ZBP1, ZFP41, ZFPM2, ZFYVE16, ZNF257, ZNF365, ZNF76, ZNF80

Column: 41598_2018_24967_MOESM5_ESM.xls-Table_4b-SYMBOL; 41598_2018_24967_MOESM5_ESM.xls-Table_4b-Gene
Caption: Supplementary_Table 4b
Genes (8): JAG1, MAP2K3, OR5AR1, PEX16, SLC22A24, SLC25A19, TAF1B, TSPAN32

Column: 41598_2018_24967_MOESM2_ESM.xls-Table_2-SYMBOL
Caption: we observed the impact of rare missense variant. Of 1064 missense variants, we detected **2**  Supplementary_Table 2
Genes (736): A1BG, ABCA13, ABCA5, ABCA9, ABCC12, ABCG8, ABHD15, ACAN, ADAM28, ADAMTS14, ADAMTS16, ADAMTS5, ADAP1, ADAR, ADGRE2, ADGRE3, ADGRF4, ADGRG1, ADGRV1, ADH1B, ADH4, ADRB2, AGBL1, AGR2, AGXT2, AHSG, AKAP3, AKR1C3, ALG6, ALPK2, ALX4, ANKRD26, ANKRD34B, ANKRD60, ANKS6, ANLN, ANO10, ANTXR2, ANXA13, APOBEC1, APOL1, AQP9, ARHGAP18, ARHGAP31, ARHGEF16, ARHGEF33, ARHGEF40, ARID3A, ARRDC4, ASB15, ASB16, ASPDH, ASTN1, ATP11A, ATP4A, ATP6V0A4, AURKA, AURKB, BCAS3, BIN2, BLVRA, BOD1L1, BRDT, BRWD1, BTLA, BTNL9, C10orf120, C10orf53, C11orf96, C19orf81, C1orf105, C3orf18, C4orf33, C7orf57, CABLES2, CACNA1C, CALHM1, CALHM3, CAPN13, CARMIL1, CBR3, CBR4, CCDC148, CCDC154, CCDC170, CCDC18, CCDC71, CCDC88B, CCL22, CD163, CD19, CD200, CD300LF, CD5, CD86, CDC20B, CDC42BPA, CDCP1, CDH11, CDH17, CDK5RAP2, CDON, CDX2, CEACAM18, CENPC, CEP131, CERS4, CERS5, CFAP299, CFAP36, CFAP69, CGNL1, CHAT, CHDH, CHGB, CHID1, CHORDC1, CHRNA9, CHSY3, CILP, CIMAP2, CLCA1, CLEC12A, CLHC1, CNGB3, CNST, CNTNAP4, CNTRL, COG3, COL12A1, COL16A1, COL17A1, COL1A2, COL22A1, COL28A1, COL2A1, COL6A5, COQ3, CORIN, CP, CPA3, CPB2, CREB3L2, CRISPLD2, CRYGB, CTNS, CTRB2, CUBN, CYB5R2, DACT2, DALRD3, DAPK1, DCDC2, DCHS2, DCLRE1A, DCUN1D3, DDHD1, DDX60L, DEF6, DEGS2, DEUP1, DHTKD1, DHX37, DKK3, DLC1, DMKN, DNAAF9, DNAH10, DNAH11, DNAH12, DNAH14, DNAH17, DNAH5, DNAH6, DNAH7, DNHD1, DOCK6, DPM2, DPP7, DSCC1, DST, DSTYK, DUOX1, DUOX2, E2F7, EARS2, ECHS1, EDARADD, EFHB, EGF, EIF2S3B, ELSPBP1, ENPEP, EPB41L4A, EPN2, EPPK1, EPRS1, ERI1, ESPL1, ETAA1, EVC, EXD1, EXD2, EXD3, EXO1, EXOC3L4, F13B, FABP2, FAM149A, FAM181B, FAT1, FAT2, FAT3, FBLN2, FBXO5, FBXW8, FCRL5, FDXR, FGF21, FGFR4, FIZ1, FNIP1, FOXQ1, FPR1, FRMD1, FRMD4B, FSIP2, FYCO1, FYTTD1, GAA, GARIN4, GBE1, GBP1, GBP6, GEMIN5, GJB7, GLB1L3, GLP1R, GLYAT, GM2A, GOLGA5, GOLGA6L2, GPAM, GPATCH1, GPIHBP1, GPN2, GPR108, GPR19, GPR37L1, GPRIN2, GPRIN3, GRK4, GRXCR2, GSAP, GSTA5, GSTZ1, GTPBP10, GYS2, HADH, HAL, HAP1, HAS1, HAVCR1, HAVCR2, HCAR3, HCRTR2, HEATR5A, HEG1, HELZ, HEPACAM, HK1, HOXA7, HPD, HPF1, HPS4, HSD3B1, HSP90AA1, ID3, IGDCC3, IGFALS, IGFN1, IGHMBP2, IL10RA, IL13, IL23R, IL36A, IL38, IL40, IMPACT, INMT, INSL5, IP6K3, IRAK2, ISX, ITGA11, ITGA4, ITPRID1, IYD, JAML, KBTBD7, KCNE4, KCNS3, KIF16B, KIF4B, KLHL31, KLHL40, KLRC4, KLRF2, KNL1, KRT13, KRT38, KRT7, KRT74, KRT78, KRT83, KRT84, KRTAP22-1, KRTAP4-1, KRTAP4-2, KRTAP9-1, LACTB, LAMA4, LAMA5, LAMP3, LATS2, LCA5, LDAF1, LECT2, LINS1, LIPJ, LLGL1, LRFN2, LRIG1, LRP2, LRP4, LRRIQ3, LRSAM1, LRTM3, MAF1, MALRD1, MAP1B, MAP2K3, MAP3K1, MAP3K15, MAP7, MAST2, MBIP, MBOAT4, MCM9, MCPH1, MDN1, MEAK7, MECR, MEGF6, MEIOB, METTL21A, MGA, MGAT1, MIA2, MICAL2, MISO1, MLIP, MMP2, MMP21, MMP9, MOB2, MOCOS, MPHOSPH6, MRC2, MRNIP, MROH2A, MROH2B, MROH5, MROH7, MRPS7, MSH3, MT1M, MT4, MTARC1, MTHFSD, MTIF3, MTUS1, MTUS2, MUC16, MUC3A, MYCBPAP, MYLK, MYO10, MYO18B, MYO1G, MYO9A, NAALADL2, NACA, NACC2, NAF1, NCOA4, NDUFV2, NEIL3, NEK11, NEUROD1, NID2, NINJ1, NISCH, NKAPL, NKX6-2, NLRP8, NOBOX, NPAS2, NPIPB15, NSD1, NT5E, NUDT6, NUP153, NUP210, NUP85, NYAP2, OAS1, OAS3, OBP2A, OBSCN, OBSL1, OC90, OLFML2A, OPN4, OPRD1, OPRM1, OR10G2, OR14I1, OR1I1, OR1S1, OR2G2, OR2M7, OR2T12, OR2V2, OR2W3, OR51B4, OR51M1, OR52B6, OR52E4, OR52H1, OR52W1, OR5AN1, OR5M10, OR5M11, OR6C65, OR7C1, OR8S1, OSGIN1, OTOGL, OTOP1, OVCH1, OXA1L, P2RY2, PAPPA, PARD3B, PARP4, PARVB, PATJ, PCDHGA1, PCLO, PCNT, PDCD4, PDE1C, PDE5A, PELO, PER1, PGLYRP4, PIEZO1, PIGN, PIH1D1, PIK3IP1, PIK3R2, PIKFYVE, PIWIL3, PKD1L2, PKD1L3, PKD2L2, PLA2G2C, PLA2G3, PLA2G7, PLBD1, PLEK, PLET1, PLIN1, PLIN3, PLIN4, PLIN5, PM20D1, PMS2, PNLIP, PNN, PNO1, PODN, POLR1A, POU2F3, PPP1R26, PPP1R3G, PRAMEF20, PRMT2IP, PROM2, PRPH2, PRR5L, PRRC2B, PRRC2C, PRRG3, PRSS38, PRSS53, PRSS56, PRUNE2, PSD3, PSG11, PSMD13, PSMD9, PTGFRN, PTGS1, PTPRN2, PTPRQ, PTPRR, PTX3, PUS3, PXDNL, PYY, RAB11FIP1, RAD18, RAD51AP2, RAI1, RALY, RAPGEF6, RBM11, RESF1, RET, REV3L, RFWD3, RGS7BP, RHBDF2, RILPL1, RIOX1, RIPK4, RNASE7, RNF144A, RNF149, RNF212, RP1L1, RPS6KA2, RTP4, SART3, SATL1, SAXO1, SBK2, SBK3, SCLT1, SCN5A, SEC14L3, SEC16B, SEC23IP, SELENON, SEMA3F, SEMA6C, SEPTIN4, SERPINA9, SERPINB11, SERPINB13, SETD7, SFRP5, SFTPD, SGCG, SH2B3, SHISA9, SHOC1, SHROOM3, SIGLEC12, SIRPD, SLC10A2, SLC14A2, SLC22A1, SLC22A14, SLC22A2, SLC22A24, SLC27A2, SLC29A3, SLC30A9, SLC34A3, SLC35G4, SLC39A12, SLC44A3, SLC52A1, SLC9C1, SLCO1B3, SLCO3A1, SLFN11, SLFN12L, SLIT3, SMCHD1, SMIM43, SMYD2, SNX19, SOHLH1, SP100, SP110, SPARCL1, SPATA20, SPECC1, SPINK6, SPMIP4, SPMIP8, SPTBN5, SPZ1, SRGN, SRRD, SRSF4, STAU2, STK17A, STON2, SVEP1, SYNC, SYNE2, SYNPO2, SYTL1, SYTL3, TAF2, TAOK3, TAPBPL, TAS1R3, TAS2R16, TASOR, TASOR2, TATDN2, TBATA, TBC1D4, TBX18, TDRD6, TEKTL1, TEP1, TET1, TEX44, TG, TGM3, TGS1, THG1L, THNSL2, THRAP3, TKFC, TLR1, TMEM158, TMEM176A, TMEM177, TMEM221, TMEM225, TMEM44, TMEM86B, TMPRSS15, TNFRSF10A, TNFRSF10B, TNFRSF10C, TNFRSF10D, TOPAZ1, TOR1AIP1, TPSG1, TRAF3IP2, TRAPPC12, TRARG1, TRDN, TREML4, TRIM25, TRIM58, TRIM9, TRMT44, TRPA1, TRPM5, TRPV1, TRPV4, TSHR, TSPAN11, TTC39B, TTLL2, TUBGCP2, TUBGCP6, TUSC1, U2AF2, UBE2J1, ULK2, ULK4, UPK1A, UPK1B, URB1, USP24, USP47, VPS13C, VWDE, VWF, WDR18, WDR91, WDR97, WFDC10B, WFS1, WNK1, XKR3, ZBTB40, ZC3H13, ZCCHC4, ZDHHC11B, ZFR, ZFYVE16, ZFYVE28, ZKSCAN7, ZMYM5, ZNF112, ZNF142, ZNF143, ZNF180, ZNF19, ZNF221, ZNF233, ZNF24, ZNF283, ZNF316, ZNF335, ZNF347, ZNF354C, ZNF419, ZNF441, ZNF469, ZNF48, ZNF534, ZNF550, ZNF610, ZNF665, ZNF701, ZNF708, ZNF730, ZNF749, ZNF777, ZNF804A, ZNF837, ZNF853, ZWINT

Column: 41598_2018_24967_MOESM2_ESM.xls-Table_2-Gene
Caption: we observed the impact of rare missense variant. Of 1064 missense variants, we detected **2**  Supplementary_Table 2
Genes (755): A1BG, ABCA13, ABCA5, ABCA9, ABCC12, ABCG8, ABHD15, ACAN, ADAM28, ADAMTS14, ADAMTS16, ADAMTS5, ADAP1, ADAR, ADGRE2, ADGRE3, ADGRF4, ADGRG1, ADGRV1, ADH1B, ADH4, ADRB2, AGBL1, AGR2, AGXT2, AHSG, AKAP3, AKR1C3, ALG6, ALPK2, ALX4, ANKRD26, ANKRD34B, ANKRD60, ANKS6, ANLN, ANO10, ANTXR2, ANXA13, APOBEC1, APOL1, AQP9, ARHGAP18, ARHGAP31, ARHGEF16, ARHGEF33, ARHGEF40, ARID3A, ARMC3, ARRDC4, ASB15, ASB16, ASPDH, ASTN1, ATP11A, ATP4A, ATP6V0A4, AURKA, AURKB, BCAS3, BIN2, BLVRA, BOD1L1, BRDT, BRWD1, BTLA, BTNL9, C10orf120, C10orf53, C11orf96, C19orf81, C1orf105, C2orf80, C3orf18, C4orf33, C7orf57, CABLES2, CACNA1C, CALHM1, CALHM3, CAPN13, CARMIL1, CBR3, CBR4, CCDC148, CCDC154, CCDC170, CCDC18, CCDC71, CCDC88B, CCL22, CD163, CD19, CD200, CD300LF, CD5, CD86, CDC20B, CDC42BPA, CDCP1, CDH11, CDH17, CDK5RAP2, CDON, CDX2, CEACAM18, CENPC, CEP131, CERS4, CERS5, CFAP299, CFAP36, CFAP69, CGNL1, CHAT, CHDH, CHGB, CHID1, CHORDC1, CHRNA9, CHSY3, CILP, CIMAP2, CLCA1, CLEC12A, CLHC1, CNGB3, CNST, CNTNAP4, CNTRL, COG3, COL12A1, COL16A1, COL17A1, COL1A2, COL22A1, COL28A1, COL2A1, COL6A5, COQ3, CORIN, CP, CPA3, CPB2, CREB3L2, CRISPLD2, CRYGB, CTC1, CTNS, CTRB2, CUBN, CYB5R2, CYP11B2, DACT2, DALRD3, DAPK1, DCDC2, DCHS2, DCLRE1A, DCUN1D3, DDHD1, DDX60L, DEF6, DEGS2, DEUP1, DGKA, DHTKD1, DHX37, DKK3, DLC1, DMKN, DNAAF9, DNAH10, DNAH11, DNAH12, DNAH14, DNAH17, DNAH5, DNAH6, DNAH7, DNHD1, DOCK6, DPF3, DPM2, DPP7, DSCC1, DST, DSTYK, DUOX1, DUOX2, E2F7, EARS2, ECHS1, EDARADD, EFHB, EGF, EIF2S3B, ELSPBP1, ENPEP, EPB41L4A, EPN2, EPPK1, EPRS1, ERI1, ESPL1, ETAA1, EVC, EXD1, EXD2, EXD3, EXO1, EXOC3L4, F13B, FABP2, FAM149A, FAM181B, FAT1, FAT2, FAT3, FBLN2, FBXO5, FBXW8, FCRL5, FDXR, FGF21, FGFR4, FIZ1, FNIP1, FOXQ1, FPR1, FRMD1, FRMD4B, FSIP2, FYCO1, FYTTD1, GAA, GARIN4, GBE1, GBP1, GBP6, GEMIN5, GJB7, GLB1L3, GLP1R, GLYAT, GM2A, GOLGA5, GOLGA6L2, GPAM, GPATCH1, GPIHBP1, GPN2, GPR108, GPR19, GPR37L1, GPRIN2, GPRIN3, GRK4, GRXCR2, GSAP, GSTA5, GSTZ1, GTPBP10, GYS2, HADH, HAL, HAP1, HAS1, HAVCR1, HAVCR2, HCAR3, HCRTR2, HEATR5A, HEG1, HELZ, HEPACAM, HK1, HOXA7, HPD, HPF1, HPS4, HSD3B1, HSP90AA1, ID3, IGDCC3, IGFALS, IGFN1, IGHMBP2, IL10RA, IL13, IL23R, IL36A, IL38, IL40, IMPACT, INMT, INSL5, IP6K3, IRAK2, IRAK3, ISX, ITGA11, ITGA4, ITPRID1, IYD, JAML, KBTBD7, KCNE4, KCNS3, KIF16B, KIF4B, KLHL31, KLHL40, KLRC4, KLRF2, KNL1, KRT13, KRT38, KRT7, KRT74, KRT78, KRT83, KRT84, KRTAP22-1, KRTAP4-1, KRTAP4-2, KRTAP9-1, LACTB, LAMA4, LAMA5, LAMP3, LATS2, LCA5, LDAF1, LECT2, LINS1, LIPJ, LLGL1, LRFN2, LRIG1, LRP2, LRP4, LRRIQ3, LRSAM1, LRTM3, MAF1, MALRD1, MAP1B, MAP2K3, MAP3K1, MAP3K15, MAP7, MAST2, MBIP, MBOAT4, MCM9, MCPH1, MDN1, MEAK7, MECR, MEGF6, MEIOB, METTL21A, MGA, MGAT1, MIA2, MISO1, MLIP, MMP2, MMP21, MMP9, MOB2, MOCOS, MPHOSPH6, MRC2, MRNIP, MROH2A, MROH2B, MROH5, MROH7, MRPS7, MSH3, MT1M, MT4, MTARC1, MTHFSD, MTIF3, MTUS1, MTUS2, MUC16, MUC3A, MYCBPAP, MYLK, MYO10, MYO18B, MYO1G, MYO3B, MYO9A, NAAA, NAALADL2, NACA, NACC2, NAF1, NCOA4, NDUFV2, NEIL3, NEK11, NEUROD1, NID2, NINJ1, NISCH, NKAPL, NKX6-2, NLRP8, NOBOX, NPAS2, NPIPB15, NR3C2, NSD1, NT5E, NUDT6, NUP153, NUP210, NUP85, NYAP2, OAS1, OAS3, OBP2A, OBSCN, OBSL1, OC90, OLFML2A, OPN4, OPRD1, OPRM1, OR10G2, OR14I1, OR1I1, OR1S1, OR2G2, OR2M7, OR2T12, OR2V2, OR2W3, OR51B4, OR51M1, OR52B6, OR52E4, OR52H1, OR52W1, OR5AN1, OR5M10, OR5M11, OR6C65, OR7C1, OSGIN1, OTOGL, OTOP1, OVCH1, OXA1L, P2RY2, PAPPA, PARD3B, PARP4, PARVB, PATJ, PCDHGA1, PCLO, PCNT, PDCD4, PDE1C, PDE5A, PELO, PER1, PGLYRP4, PIEZO1, PIGN, PIH1D1, PIK3IP1, PIK3R2, PIKFYVE, PIWIL3, PKD1L2, PKD1L3, PKD2L2, PLA2G2C, PLA2G3, PLA2G7, PLBD1, PLEK, PLET1, PLIN1, PLIN3, PLIN4, PLIN5, PM20D1, PMS2, PNLIP, PNN, PNO1, PODN, POLR1A, POU2F3, PPCDC, PPP1R26, PPP1R3G, PRAMEF20, PRMT2IP, PROM2, PRPH2, PRR5L, PRRC2C, PRRG3, PRRT3, PRSS38, PRSS53, PRSS56, PRUNE2, PSD3, PSG11, PSMD13, PSMD9, PTGFRN, PTGS1, PTPRN2, PTPRQ, PTPRR, PTX3, PUS3, PXDNL, PYY, RAB11FIP1, RAD18, RAD51AP2, RAI1, RALY, RAPGEF6, RBM11, RESF1, RET, REV3L, REXO5, RFWD3, RGS7BP, RHBDF2, RILPL1, RIOX1, RIPK4, RNASE7, RNF144A, RNF149, RNF212, RP1L1, RPS6KA2, RTP4, SART3, SATL1, SAXO1, SBK2, SBK3, SCLT1, SCN5A, SEC14L3, SEC16B, SEC23IP, SELENON, SEMA3F, SEMA6C, SERPINA9, SERPINB11, SERPINB13, SETD7, SETDB2, SFRP5, SFTPD, SGCG, SH2B3, SHISA9, SHOC1, SHROOM3, SIGLEC12, SIRPD, SLC10A2, SLC14A2, SLC22A1, SLC22A14, SLC22A2, SLC22A24, SLC27A2, SLC29A3, SLC30A9, SLC34A3, SLC35G4, SLC39A12, SLC44A3, SLC52A1, SLC6A5, SLC9C1, SLCO1B3, SLCO1B3-SLCO1B7, SLCO3A1, SLFN11, SLFN12L, SLIT3, SLU7, SMCHD1, SMIM43, SMYD2, SNX19, SOHLH1, SP100, SP110, SPARCL1, SPATA20, SPECC1, SPINK6, SPMIP4, SPMIP8, SPTBN5, SPZ1, SRGN, SRRD, SRSF4, STAU2, STK17A, STON2, SVEP1, SYNC, SYNE2, SYNPO2, SYTL1, SYTL3, TAF2, TAOK3, TAPBPL, TAS1R3, TAS2R16, TASOR, TASOR2, TATDN2, TBATA, TBC1D4, TBX18, TDRD6, TEKTL1, TEP1, TET1, TEX44, TG, TGM3, TGS1, THG1L, THNSL2, THRAP3, TKFC, TLR1, TMEM158, TMEM176A, TMEM177, TMEM221, TMEM225, TMEM44, TMEM86B, TMPRSS15, TNFRSF10A, TNFRSF10B, TNFRSF10C, TNFRSF10D, TNNI2, TOPAZ1, TOR1AIP1, TPCN2, TPSG1, TRAF3IP2, TRAPPC12, TRARG1, TRDN, TREML4, TRIM25, TRIM58, TRIM9, TRMT44, TRPA1, TRPM5, TRPV1, TRPV4, TSHR, TSPAN11, TTC39B, TTLL2, TTLL6, TUBGCP2, TUBGCP6, TUSC1, U2AF2, UBE2J1, ULK2, ULK4, UPK1A, UPK1B, URB1, USP24, USP47, VPS13C, VWDE, VWF, WDR18, WDR91, WDR97, WFDC10B, WFS1, WNK1, XKR3, ZAN, ZBP1, ZBTB40, ZC3H13, ZCCHC4, ZDHHC11B, ZFR, ZFYVE16, ZFYVE28, ZKSCAN7, ZMYM5, ZNF112, ZNF142, ZNF143, ZNF180, ZNF19, ZNF221, ZNF233, ZNF24, ZNF283, ZNF316, ZNF335, ZNF347, ZNF354C, ZNF419, ZNF441, ZNF469, ZNF48, ZNF534, ZNF550, ZNF610, ZNF665, ZNF701, ZNF708, ZNF730, ZNF749, ZNF777, ZNF80, ZNF804A, ZNF837, ZNF853, ZWINT

Column: 41598_2018_24967_MOESM2_ESM.xls-Table_2-Feature_type
Caption: we observed the impact of rare missense variant. Of 1064 missense variants, we detected **2**  Supplementary_Table 2
Genes (28): ADH4, ARMC3, C2orf80, CTC1, CYP11B2, DGKA, DNAH10, DNAH14, DPF3, HAP1, IRAK3, MAP2K3, MSH3, MUC16, MYO3B, NAAA, NR3C2, PPCDC, PRRT3, SETDB2, SLC6A5, SLU7, TNNI2, TPCN2, TTLL6, ZAN, ZBP1, ZNF80
